Paper: PMC11420560
Source: Rummagene, which extracts columns of genes from supplementary tables. Genes are given as human symbols even where the study used another organism, and not in the table's order.

Column: fphar-15-1437503.nxml-TABLE_3-Name
Genes (17): BCL2L1, CCND1, CDKN1A, CXCL8, EGF, EGFR, HIF1A, HSP90AA1, HSP90AB1, IFNG, IL1B, JUN, MYC, PTGS2, RELA, STAT1, STAT3
